Paper: PMC11358017
Gene lists read by software from the paper's tables and supplementary files (Rummagene). Names were converted to human gene symbols, whatever the organism studied; row order is not kept.

Column: 43018_2024_771_MOESM4_ESM.xlsx-Fig_1a-Unnamed_1
Genes (1321): A4GALT, AACS, AASDHPPT, ABCA1, ABCB4, ABCC1, ABCC3, ABCC4, ABCC5, ACAA2, ACACA, ACACB, ACAD10, ACAD11, ACAD8, ACAD9, ACADL, ACADM, ACADS, ACADSB, ACADVL, ACAT1, ACAT2, ACER2, ACER3, ACHE, ACLY, ACO1, ACO2, ACOT1, ACOT2, ACOT7, ACOT8, ACOX1, ACOX2, ACOX3, ACP1, ACP2, ACSBG1, ACSF3, ACSL1, ACSL3, ACSL4, ACSL5, ACSL6, ACSM3, ACSS1, ACSS2, ACSS3, ACY1, ACY3, ACYP1, ACYP2, ADA, ADCY3, ADCY4, ADCY5, ADCY6, ADCY7, ADCY9, ADH5, ADI1, ADK, ADO, ADPGK, ADPRM, ADSL, AFMID, AGA, AGK, AGL, AGPAT1, AGPAT2, AGPAT3, AGPAT4, AGPAT5, AGPS, AHCY, AHCYL1, AHCYL2, AK1, AK2, AK3, AK4, AK5, AKR1A1, ALAD, ALAS1, ALAS2, ALDH18A1, ALDH1A1, ALDH1A3, ALDH1B1, ALDH1L1, ALDH1L2, ALDH2, ALDH3A1, ALDH3A2, ALDH3B1, ALDH4A1, ALDH5A1, ALDH6A1, ALDH7A1, ALDH9A1, ALDOA, ALDOC, ALG1, ALG10B, ALG11, ALG12, ALG13, ALG14, ALG2, ALG3, ALG5, ALG6, ALG8, ALG9, ALOX12, ALOX5, AMACR, AMD1, AMDHD2, AMPD1, AMPD2, AMPD3, AMT, ANPEP, AOC2, AOC3, AOX1, APIP, APRT, AQP9, ARG1, ARG2, ARSA, ARSB, ASAH1, ASAH2, ASH1L, ASL, ASNS, ASPA, ASRGL1, ASS1, ATIC, ATP10A, ATP2B1, ATP2B4, ATP6AP1, ATP6V0A1, ATP6V0A4, ATP6V0B, ATP6V0C, ATP6V0D1, ATP6V0D2, ATP6V0E2, ATP6V1A, ATP6V1B2, ATP6V1C1, ATP6V1D, ATP6V1E1, ATP6V1F, ATP6V1G1, ATP6V1H, ATP8A1, AUH, AZIN2, B3GALNT1, B3GALT6, B3GAT3, B3GNT2, B3GNT3, B3GNT5, B3GNT7, B3GNT8, B4GALNT1, B4GALT1, B4GALT2, B4GALT3, B4GALT4, B4GALT5, B4GALT6, B4GALT7, B4GAT1, BCAT1, BCAT2, BCKDHA, BCKDHB, BDH1, BDH2, BHMT2, BLVRA, BLVRB, BPGM, BPNT1, BST1, BTD, C1GALT1, C1GALT1C1, CAD, CAMKMT, CANT1, CARNMT1, CARNS1, CAT, CBR1, CBR3, CD36, CD38, CDA, CDIPT, CDO1, CDS1, CDS2, CEPT1, CERK, CERS2, CERS4, CERS5, CERS6, CH25H, CHDH, CHIT1, CHKA, CHKB, CHPF, CHPF2, CHPT1, CHST1, CHST11, CHST12, CHST14, CHST15, CHST2, CHST3, CHST7, CHSY1, CKB, CKM, CLYBL, CMAS, CMPK1, CMPK2, CNDP2, COASY, COLGALT1, COLGALT2, COMT, COMTD1, COQ2, COQ3, COQ5, COQ6, COQ7, COX10, COX11, COX15, COX17, COX4I1, COX4I2, COX5A, COX5B, COX6A1, COX6B1, COX6C, COX7A1, COX7A2, COX7A2L, COX7B, COX7C, COX8A, COXFA4, COXFA4L2, CP, CPOX, CPT1A, CPT1B, CPT1C, CPT2, CRAT, CRLS1, CROT, CRYL1, CS, CSAD, CSGALNACT1, CSGALNACT2, CTH, CTPS2, CTSA, CUBN, CYB5R1, CYB5R3, CYB5R4, CYB5R5, CYBRD1, CYC1, CYCS, CYP11A1, CYP1B1, CYP26B1, CYP27A1, CYP27B1, CYP2E1, CYP2S1, CYP2U1, CYP39A1, CYP46A1, CYP7B1, DAD1, DBT, DCK, DCTD, DCTPP1, DCXR, DDO, DDOST, DEGS1, DERA, DGAT1, DGAT2, DGKA, DGKD, DGKE, DGKH, DGKQ, DGKZ, DGUOK, DHCR24, DHCR7, DHDDS, DHFR, DHODH, DHRS3, DHRS4, DHRS9, DLAT, DLD, DLST, DNMT1, DNMT3A, DNMT3B, DOLK, DOLPP1, DOT1L, DPAGT1, DPEP1, DPM1, DPM2, DPM3, DPYSL2, DPYSL3, DSE, DTYMK, DUOX1, DUT, EARS2, EBP, ECH1, ECHDC1, ECHDC2, ECHS1, ECI1, ECI2, EHHADH, EHMT1, EHMT2, ELOVL1, ELOVL4, ELOVL5, ELOVL6, ELOVL7, ENGASE, ENO1, ENO2, ENO3, ENOPH1, ENPP1, ENPP2, ENPP3, ENPP4, ENTPD1, ENTPD2, ENTPD5, ENTPD6, EPHX1, ESD, ETFA, ETFB, ETFDH, ETHE1, ETNK1, EXT1, EXT2, EXTL1, EXTL2, EXTL3, FADS1, FADS2, FAH, FAHD1, FASN, FDFT1, FECH, FLAD1, FMO1, FMO2, FMO5, FNTA, FNTB, FOLR2, FPGS, FPGT, FUCA1, FUCA2, FUT2, FUT4, FUT7, FUT8, FXN, G6PC3, GAA, GAD1, GALC, GALE, GALK1, GALK2, GALM, GALNS, GALNT1, GALNT10, GALNT11, GALNT12, GALNT15, GALNT16, GALNT18, GALNT2, GALNT3, GALNT4, GALNT6, GALNT7, GALT, GAMT, GANAB, GANC, GAPDH, GAPDHS, GART, GATM, GBA1, GBA2, GBE1, GBGT1, GCAT, GCDH, GCH1, GCLC, GCLM, GCNT1, GCNT2, GCNT4, GCSH, GFPT1, GFPT2, GGCT, GGCX, GGH, GGPS1, GGT1, GGT5, GGT7, GGTA1, GK, GLA, GLB1, GLCE, GLDC, GLO1, GLRX, GLRX2, GLS, GLS2, GLUD1, GLUL, GLYCTK, GMDS, GMPPA, GMPPB, GMPR, GMPR2, GMPS, GNE, GNPAT, GNPDA1, GNPDA2, GNPNAT1, GNS, GOT1, GOT2, GPAA1, GPAM, GPAT2, GPAT4, GPCPD1, GPD1, GPD1L, GPD2, GPLD1, GPT, GPT2, GPX1, GPX3, GPX4, GPX7, GPX8, GRHPR, GSR, GSS, GSTA4, GSTK1, GSTM1, GSTM2, GSTM4, GSTM5, GSTO1, GSTO2, GSTP1, GSTT1, GSTT2, GSTZ1, GUK1, GUSB, GYS1, H6PD, HAAO, HACD2, HACD3, HACD4, HADH, HADHA, HADHB, HAGH, HAGHL, HAL, HAS2, HAS3, HCCS, HCST, HDC, HDDC3, HEXA, HEXB, HIBADH, HIBCH, HK1, HK2, HK3, HLCS, HMBS, HMGCL, HMGCR, HMOX1, HMOX2, HNMT, HOGA1, HPGDS, HPSE, HS2ST1, HS3ST3B1, HS6ST1, HS6ST2, HSD11B1, HSD17B1, HSD17B10, HSD17B12, HSD17B4, HSD3B2, HSD3B7, HYAL1, HYAL2, HYAL3, HYI, HYKK, ICMT, IDH1, IDH2, IDH3A, IDH3B, IDH3G, IDI1, IDO1, IDS, IDUA, IL4I1, IMPA1, IMPA2, IMPDH1, IMPDH2, INMT, INPP1, INPP4A, INPP4B, INPP5A, INPP5B, INPP5D, INPP5E, INPP5J, INPP5K, INPPL1, IP6K1, IP6K2, IP6K3, IPMK, IPPK, IREB2, ISYNA1, ITPA, ITPK1, ITPKA, ITPKB, ITPKC, IVD, KDSR, KHK, KL, KMO, KMT2A, KMT2B, KMT2C, KMT2D, KMT2E, KYNU, L2HGDH, L3HYPDH, LAP3, LCAT, LCLAT1, LDHA, LDHB, LDHD, LHPP, LIAS, LIPA, LIPG, LIPT1, LPCAT1, LPCAT2, LPCAT3, LPCAT4, LPGAT1, LPIN1, LPIN2, LPIN3, LPL, LRAT, LSS, LTA4H, LTC4S, LYPLA1, LYPLA2, MAN1A2, MAN1B1, MAN1C1, MAN2A1, MAN2A2, MAN2B1, MAN2C1, MANBA, MANSC1, MAOA, MAOB, MARS2, MAT2A, MAT2B, MBOAT1, MBOAT2, MBOAT7, MCAT, MCCC1, MCCC2, MCEE, MDH1, MDH2, ME1, ME2, ME3, MECR, MGAM, MGAT1, MGAT2, MGAT3, MGAT4A, MGAT4B, MGAT5, MGLL, MGST1, MGST2, MGST3, MIF, MINPP1, MLYCD, MMAA, MMAB, MOCS1, MOCS2, MOGS, MOXD1, MPI, MPST, MRI1, MSMO1, MTAP, MTFMT, MTHFD1, MTHFD1L, MTHFD2, MTHFD2L, MTHFR, MTHFS, MTM1, MTMR1, MTMR14, MTMR2, MTMR3, MTMR4, MTMR6, MTMR7, MTR, MVD, MVK, NADK, NADSYN1, NAGA, NAGK, NAGLU, NAMPT, NANP, NANS, NAPRT, NDST1, NDST2, NDST3, NDUFA1, NDUFA10, NDUFA11, NDUFA12, NDUFA13, NDUFA2, NDUFA3, NDUFA5, NDUFA6, NDUFA7, NDUFA8, NDUFA9, NDUFAB1, NDUFB10, NDUFB11, NDUFB2, NDUFB3, NDUFB4, NDUFB5, NDUFB6, NDUFB7, NDUFB8, NDUFB9, NDUFC1, NDUFC2, NDUFS1, NDUFS2, NDUFS3, NDUFS4, NDUFS5, NDUFS6, NDUFS7, NDUFS8, NDUFV1, NDUFV2, NDUFV3, NEU1, NEU3, NFS1, NIT2, NME1, NME4, NME5, NME6, NME7, NMNAT1, NMNAT2, NMNAT3, NMRK1, NNMT, NNT, NOS2, NOS3, NPL, NPR1, NPR2, NQO1, NSD1, NSDHL, NSF, NT5C, NT5C2, NT5C3B, NT5E, NT5M, NTPCR, NUDT12, NUDT16, NUDT2, NUDT5, NUDT9, NUS1, OAT, OCRL, ODC1, OGDH, OGDHL, OPLAH, OXCT1, OXSM, P4HA1, P4HA2, P4HA3, PAFAH1B1, PAFAH1B2, PAFAH1B3, PAFAH2, PAICS, PANK1, PANK2, PANK3, PANK4, PAPSS1, PAPSS2, PCBD1, PCCA, PCCB, PCK2, PCYOX1, PCYT1A, PCYT1B, PCYT2, PDE10A, PDE1A, PDE1B, PDE2A, PDE3B, PDE4A, PDE4B, PDE4C, PDE4D, PDE5A, PDE6D, PDE6G, PDE7A, PDE7B, PDE8A, PDE8B, PDE9A, PDHA1, PDHB, PDHX, PDSS1, PDSS2, PDXK, PEMT, PEPD, PFAS, PFKFB2, PFKFB3, PFKFB4, PFKL, PFKM, PFKP, PGAM1, PGAM2, PGAP1, PGD, PGK1, PGLS, PGM1, PGM2, PGM2L1, PGM3, PGP, PGS1, PHGDH, PHOSPHO2, PHYH, PHYKPL, PI4K2A, PI4K2B, PI4KA, PI4KB, PIGA, PIGB, PIGC, PIGF, PIGG, PIGH, PIGK, PIGL, PIGM, PIGN, PIGO, PIGP, PIGQ, PIGS, PIGT, PIGU, PIGV, PIGW, PIGX, PIGZ, PIK3C2A, PIK3C2B, PIK3C3, PIK3CA, PIK3CB, PIK3CD, PIK3CG, PIK3R1, PIK3R2, PIK3R3, PIK3R5, PIKFYVE, PIP4K2A, PIP4K2B, PIP4K2C, PIP5K1A, PIP5K1B, PIP5K1C, PIPOX, PISD, PKM, PLA2G12A, PLA2G15, PLA2G2D, PLA2G4A, PLA2G4C, PLA2G5, PLA2G6, PLA2G7, PLCB1, PLCB2, PLCB3, PLCB4, PLCD1, PLCD3, PLCD4, PLCE1, PLCG1, PLCG2, PLCH1, PLCL1, PLCXD2, PLD1, PLD2, PLD3, PLD4, PLOD1, PLOD2, PLOD3, PMM1, PMM2, PMVK, PNPLA2, PNPLA6, PNPLA7, PNPO, PNPT1, POLA1, POLA2, POLD1, POLD2, POLD3, POLD4, POLE, POLE2, POLE3, POLE4, POLR1A, POLR1B, POLR1C, POLR1D, POLR1E, POLR2A, POLR2C, POLR2D, POLR2E, POLR2F, POLR2G, POLR2H, POLR2I, POLR2J, POLR2L, POLR3A, POLR3B, POLR3C, POLR3D, POLR3E, POLR3F, POLR3G, POLR3GL, POLR3H, POLR3K, PPA1, PPA2, PPAT, PPCDC, PPCS, PPOX, PPT1, PPT2, PRDX1, PRDX2, PRDX3, PRIM1, PRIM2, PRODH, PRPS1, PRPS2, PSAT1, PSPH, PSTK, PTDSS1, PTDSS2, PTEN, PTGDS, PTGES, PTGES2, PTGES3, PTGIS, PTGS1, PTGS2, PTS, PYCR1, PYCR2, PYGB, PYGL, PYGM, QDPR, QPRT, QTGAL, RBKS, RBP1, RCE1, RDH10, RDH11, RDH12, RDH13, RDH14, RDH16, RDH5, RENBP, RETSAT, RFK, RPE, RPIA, RPN1, RPN2, RRM1, RRM2, RRM2B, RWDD2A, SARDH, SAT1, SAT2, SC5D, SCARB1, SCLY, SCP2, SDHA, SDHB, SDHC, SDHD, SDSL, SEC11A, SEC11C, SEPHS1, SEPHS2, SEPSECS, SETD1A, SETD2, SETD7, SETDB1, SETDB2, SETMAR, SGMS1, SGMS2, SGPL1, SGPP1, SGPP2, SGSH, SHMT1, SHMT2, SLC12A2, SLC12A4, SLC12A5, SLC12A6, SLC12A7, SLC13A3, SLC14A1, SLC15A2, SLC15A3, SLC15A4, SLC16A1, SLC16A2, SLC16A3, SLC16A7, SLC17A5, SLC18A2, SLC19A1, SLC19A2, SLC1A1, SLC1A3, SLC1A4, SLC1A5, SLC1A7, SLC20A1, SLC20A2, SLC22A4, SLC22A5, SLC23A1, SLC23A2, SLC24A3, SLC25A1, SLC25A10, SLC25A11, SLC25A12, SLC25A13, SLC25A14, SLC25A15, SLC25A16, SLC25A19, SLC25A20, SLC25A22, SLC25A26, SLC25A27, SLC25A3, SLC25A4, SLC25A5, SLC26A1, SLC26A11, SLC26A2, SLC26A6, SLC26A7, SLC26A8, SLC26A9, SLC27A1, SLC27A3, SLC27A4, SLC28A2, SLC28A3, SLC29A1, SLC29A2, SLC29A3, SLC2A1, SLC2A13, SLC2A3, SLC2A4, SLC2A8, SLC33A1, SLC35A1, SLC35A2, SLC35A3, SLC35B2, SLC35B4, SLC35C1, SLC35D1, SLC35D2, SLC36A1, SLC37A4, SLC38A1, SLC38A2, SLC38A3, SLC38A4, SLC3A1, SLC3A2, SLC43A1, SLC43A2, SLC46A1, SLC4A1, SLC4A2, SLC4A3, SLC4A4, SLC4A7, SLC4A8, SLC52A2, SLC5A3, SLC5A5, SLC5A6, SLC6A12, SLC6A6, SLC6A8, SLC6A9, SLC7A1, SLC7A11, SLC7A2, SLC7A5, SLC7A6, SLC7A7, SLC7A8, SLC8A1, SLC9A1, SLC9A5, SLC9A7, SLC9A8, SLCO2A1, SLCO3A1, SLCO4A1, SMOX, SMPD1, SMPD2, SMPD4, SMS, SOAT1, SOD1, SOD2, SOD3, SORD, SPCS1, SPCS2, SPCS3, SPHK1, SPHK2, SPR, SPTLC1, SPTLC2, SQLE, SRD5A1, SRD5A3, SRM, SRR, ST3GAL1, ST3GAL2, ST3GAL3, ST3GAL4, ST3GAL5, ST3GAL6, ST6GAL1, ST6GALNAC2, ST6GALNAC4, ST6GALNAC6, ST8SIA1, STARD3, STRA6, STT3A, STT3B, SUCLA2, SUCLG1, SUCLG2, SULT1A1, SUOX, SUV39H1, SUV39H2, SYNJ1, SYNJ2, TALDO1, TBXAS1, TCIRG1, TDO2, TECR, TGDS, THNSL1, THTPA, TIGAR, TK1, TK2, TKFC, TKT, TM7SF2, TMEM86B, TPH1, TPI1, TPK1, TPMT, TPP1, TRDMT1, TST, TXNDC12, TXNRD1, TXNRD2, TYMP, TYMS, TYR, UAP1, UAP1L1, UCK1, UCK2, UCKL1, UCP2, UGCG, UGDH, UGP2, UMPS, UPB1, UPP1, UPRT, UQCR10, UQCR11, UQCRB, UQCRC1, UQCRC2, UQCRFS1, UQCRH, UQCRQ, UROD, UROS, UST, UXS1, VKORC1L1, XDH, XYLB, XYLT1, XYLT2, ZMPSTE24

Column: 43018_2024_771_MOESM9_ESM.xlsx-Fig_6b-Figure_6b_Dot_plots_hPDAC
Genes (50): APOE, BIRC3, BIRC5, C1QA, C1QB, C1QC, CCR7, CD14, CD163, CD1C, CD1E, CD59, CD68, CD86, CELA3A, CLEC10A, CLPS, CTRB1, CXCL3, CXCL8, DCN, FCER1A, FCGR3A, FCN1, FSCN1, IDO1, JAML, LAMP3, LIPA, MKI67, MRC1, NUPR1, P2RY14, P2RY2, P2RY6, PCLAF, PNLIP, PRSS1, PTTG1, S100A12, S100A8, S100A9, SPARC, SPARCL1, SPP1, STMN1, TIMP3, TREM2, TSC22D1, VCAN
